Source: Rummagene, which extracts columns of genes from supplementary tables. Genes are given as human symbols even where the study used another organism, and not in the table's order.

Genes (57): CABP7, LUM, FBXO32, CD36, RAB3IL1, PAX9, CLDN1, UBE2L6, KIF26A, CD248, ANO4, FMOD, PDE8B, CLDN11, SNCAIP, SPNS2, HHIP, BMP3, IL1R1, RUNX1T1, CLU, CNTN4, ATOH8, OLIG1, SOX10, RAB37, LYN, OLFML1, NEUROG2, TBX18, RAB9B, HAPLN3, NKX3-1, CPA5, KCNA5, NRP1, MAPT, SEMA3F, LBH, SOST, KCNMB1, RET, OLIG2, PAX1, AMPD3, INSRR, MICALL2, FOXD2, C7orf57, LRRC55, PPP1R14A, LHX3, PLCD1, VSTM2L, GALNT18, HSD11B2, SLC8A3
Column: mmc3.xlsx-Sheet1-Symbol
Caption: own dataset with the RNA-sequencing dataset obtained from the comparison of NH and NP (**Table S2**)  Table S2. List of Up- and Downregulated Genes in NP and NH NPCs, Related to Figure 5fc, fold change

Paper: PMC7562945
